Paper: PMC5366817
Source: Rummagene, which extracts columns of genes from supplementary tables. Genes are given as human symbols even where the study used another organism, and not in the table's order.

Column: cancers-09-00022.nxml--Factor
Caption: about AR collaborative TFs and related drugs discussed in this section is summarized in **Table 1**  AR collaborative TFsFOXA1GATA2OCT1ETS1ERGNKX3-1C/EBPsNFIRUNX1FOXP1E2FMYCSTAT3
Genes (10): ERG, ETS1, FOXA1, FOXP1, GATA2, MYC, NFIC, NKX3-1, RUNX1, STAT3
